Gene lists read by software from the paper's tables and supplementary files (Rummagene). Names were converted to human gene symbols, whatever the organism studied; row order is not kept.

Genes (21): EPSTI1, PTPN6, FYN, GABRA5, PRDM13, HELZ2, SACK1C, HCAR3, PSMB8, NLRP1, RASSF2, GRIK2, P4HTM, PRIMA1, ZIC4, LRIT1, C2CD4B, HPSE2, HOXA6, NPR3, HOXA9
Column: crc-23-0406-s01.xlsx-Supplementary_Table_S1-Supplementary_Table_S1_The_univariate_and_multivariate_COX_analyses_for_OS_associated_DMRs_in_PMME_patients

Genes (6): PSMB8, PTPN6, GRIK2, P4HTM, PRDM13, NPR3
Column: crc-23-0406-s06.pdf-0-TERT

Paper: PMC11131765
